Source: Rummagene, which extracts columns of genes from supplementary tables. Genes are given as human symbols even where the study used another organism, and not in the table's order.

Genes (21): SLCO3A1, SLCO1B3, SLC10A2, SLC10A1, SLC16A1, ABCB1, ABCC3, ABCC4, SLC15A1, ABCC1, SLC22A1, ABCG2, ABCC2, SLCO4A1, SLCO2A1, SLCO1A2, SLCO2B1, ABCC5, ABCB11, SLCO1B1, SLC2A1
Column: molecules-24-00837.nxml--Gene_Symbol
Caption: are not available either for BTL neither for other transporters from the list in **Table 3**  List of transporters from Metrabase and ChemBench platformsABCB1ABCB11ABCC1ABCC2ABCC3ABCC4ABCC5ABCG2SLCO1A2SLCO2A1SLCO1B1SLCO1B3SLCO2B1SLCO3A1SLCO4A1SLC2A1SLC10A1SLC10A2SLC15A1SLC16A1SLC22A1/

Paper: PMC6429229
